Source: Rummagene, which extracts columns of genes from supplementary tables. Genes are given as human symbols even where the study used another organism, and not in the table's order.

Genes (220): ABHD3, ABI3, ACAA2, AKAP13, AKAP5, AKT1, ANKRD35, ATP8A1, BCL2, C16orf54, CAMK4, CCL5, CCR7, CD247, CD27, CD37, CD38, CD4, CD40LG, CD48, CD52, CD7, CD74, CD79B, CD96, CDKN1A, CERK, CITED2, CSF1, CTSW, DOK2, DUSP1, DUSP4, EEF2, EGFR, EPHX2, ETHE1, FAM107B, FAU, FBLN7, FCMR, FKBP5, FLT3LG, GBP3, GIMAP1, GIMAP4, GIMAP7, GLIPR2, GNB1, GNG2, GPR171, GZMM, HLA-DPA1, HLA-DPB1, HLA-DQA1, HMOX1, HPGD, HSPA2, ICAM3, IFNG, IL10RA, IL1R2, IL2RB, IL6, ITGB7, ITM2A, ITM2C, JAML, JCHAIN, KLRB1, LAG3, LIMA1, LRRN3, LSP1, MAF, MAL, MAP4K1, MATK, MED1, METRNL, MGAT4A, MT1E, MT1F, MT1X, MT2A, MVP, MXD1, NBEAL1, NCF1, NEDD9, NR3C1, P2RY10, PAG1, PBXIP1, PHLDA1, PLAC8, PLPP1, PMAIP1, POU2F2, PRKACA, PRKACB, PTGER2, PTGER4, PTP4A1, RAB27A, RASGRP2, RGS16, RGS2, RHOF, RHOH, RIC3, RNF125, RORA, RPL10, RPL10A, RPL11, RPL12, RPL13, RPL13A, RPL14, RPL15, RPL17, RPL17-C18orf32, RPL18, RPL18A, RPL19, RPL21, RPL22, RPL23, RPL23A, RPL24, RPL26, RPL26L1, RPL27, RPL27A, RPL28, RPL29, RPL3, RPL30, RPL31, RPL34, RPL35, RPL35A, RPL36, RPL36A, RPL36AL, RPL37, RPL37A, RPL38, RPL4, RPL5, RPL6, RPL7, RPL7A, RPL8, RPL9, RPLP0, RPS10, RPS10-NUDT3, RPS11, RPS12, RPS13, RPS14, RPS15, RPS15A, RPS16, RPS17, RPS18, RPS19, RPS2, RPS20, RPS21, RPS23, RPS24, RPS25, RPS26, RPS27, RPS27A, RPS28, RPS29, RPS3, RPS3A, RPS4X, RPS4Y1, RPS5, RPS6, RPS7, RPS8, RPS9, RPSA, S100A11, SGK1, SIT1, SLA2, SLAMF1, SLC20A1, SLC7A5, SPN, SPOCK2, SRC, SRI, STAT3, STX11, SUN2, TAGAP, TESPA1, THEMIS, TLE4, TNF, TOX2, TP53, TSC22D3, TUBA1A, TXNIP, UBA52, UGP2, XCL1, XCL2, ZC3H12D, ZEB2
Column: JCMM-28-e70101-s007.xlsx-S5-Table_S5_Gene_importance_score

Paper: PMC11439987
